Paper: PMC6582901
Gene lists read by software from the paper's tables and supplementary files (Rummagene). Names were converted to human gene symbols, whatever the organism studied; row order is not kept.

Column: ECAM2019-2607086.nxml--Gene
Caption: 35 s. The sequences of the primers for the tested genes are presented in **Table 1**  Primer sequences used for real-time RCR analysisGAPDHGADD45ACDC20AURKBPLK1CCNB2TOP2A
Genes (7): CDC20, GAPDH, GADD45A, PLK1, TOP2A, AURKB, CCNB2
